Paper: PMC4943223
Source: Rummagene, which extracts columns of genes from supplementary tables. Genes are given as human symbols even where the study used another organism, and not in the table's order.

Column: v1.xml-Table_2-Gene
Genes (20): ALCAM, CDH6, CFL2, DACT1, FCRL3, FOXF2, GLRA1, HDGFL1, MAML2, MPDZ, NINJ2, OPRM1, PITX2, SLC12A2, SPRY2, SYNE2, TUSC3, UBE2E3, ZNF239, ZNF608

Column: v1.xml-Table_3-Gene
Genes (19): ALCAM, CDH6, CFL2, DACT1, FCRL3, FOXF2, GLRA1, HDGFL1, MAML2, NINJ2, OPRM1, PITX2, SLC12A2, SPRY2, SYNE2, TUSC3, UBE2E3, ZNF239, ZNF608
